Paper: PMC4000969
Source: Rummagene, which extracts columns of genes from supplementary tables. Genes are given as human symbols even where the study used another organism, and not in the table's order.

Column: nihms560155.pdf-2-P-value
Genes (5): CLDN1 CLDN3 CLDN4 CLDN7 CLDN8
